Paper: PMC12669068
Source: Rummagene, which extracts columns of genes from supplementary tables. Genes are given as human symbols even where the study used another organism, and not in the table's order.

Column: bjbs-82-14910.nxml-TABLE_1-PRR
Genes (13): TLR9 TLR10 TLR7 NOD2 TLR6 NOD1 TLR1 TLR3 IFIH1 TLR5 TLR8 TLR4 TLR2
